Gene lists read by software from the paper's tables and supplementary files (Rummagene). Names were converted to human gene symbols, whatever the organism studied; row order is not kept.

Genes (14): B2M COL19A1 DNMT3A FAT2 HMCN1 IDH2 LYN MTERF2 NAV2 NOTCH1 RHOA TENM1 TET2 TET3
Column: bcj2016122a.nxml--Gene
Caption: (84.1%); DNMT3A mutations, 7/19 (36.8%); RHOA mutations, 10/19 (52.6%) and IDH2 mutations, 4/19 (21.1%)) (**Table 2**)  Mutation profiles of 19 laser microdissected samplesTET2RHOADNMT3AIDH2NAV2ODZ1COL19A1FAT2MTERFD3NOTCH1B2MHMCN1MLL2TET3LYN

Genes (19): ACTB ACVR1C ADAMTS14 ADAMTS5 ALDH1A2 ANKEF1 B2M C9 CACNA1D CACNA1S CASP3 CCR10 CD40LG CDH10 CLTC CNTN6 COL19A1 CTTNBP2 EBF2
Column: bcj2016122x1.docx-1-Genes_analyzed_by_targeted_sequencing
Caption: Click here for additional data file

Genes (18): EPHA6 FAT2 GIMAP4 GPI GRIK4 GRIP2 HCLS1 HMCN1 HOXA2 ITPR2 KCNMA1 KIF21B LAMA2 LRP4 LRRN3 LYN MAP2K1 MAP3K3
Column: bcj2016122x1.docx-1-Genes_analyzed_by_targeted_sequencing_1
Caption: Click here for additional data file

Genes (14): MTERF2 MYO3A NAV2 NHS NKAPL PBX1 PEG3 PKD2L1 POLE PTEN PTPN23 RAB9B RAD21 TENM1
Column: bcj2016122x1.docx-1-Genes_analyzed_by_targeted_sequencing_2
Caption: Click here for additional data file

Genes (8): RUNX1 SPTA1 SRGAP3 ST18 STAB1 TCF20 TLL1 TNFRSF14
Column: bcj2016122x1.docx-1-Genes_analyzed_by_targeted_sequencing_3
Caption: Click here for additional data file

Genes (46): ACTA1 ACVR1C ADAMTS14 ADAMTS5 ALDH1A2 B2M CACNA1D CACNA1S CASP3 CDH10 CLTC COL19A1 EBF1 EBF2 EPHA6 FAT2 GPI GRIK4 GRIP2 GTF2IRD1 HMCN1 HOXA2 IQCJ-SCHIP1 LAMA2 LRRN3 LTBP1 LYN MTERF2 MYO3A NAV2 NOTCH1 NOTCH3 PEG3 PKD2L1 PTEN PTPN23 RAB9B RAD21 RUNX2 SRGAP3 ST18 STAB1 TCF20 TENM1 TET3 TLL1
Column: bcj2016122x1.docx-3-Genes
Caption: Click here for additional data file

Genes (24): ACTA1 ACTB ADAMTS14 ANKEF1 B2M CACNA1D COL19A1 EBF2 FAT2 GRIP2 GTF2IRD1 HMCN1 LAMA2 LRRN3 LTBP1 LYN MTERF2 NAV2 NOTCH1 NOTCH3 TENM1 TET3 TLL1 ZSCAN18
Column: bcj2016122x1.docx-5-Gene
Caption: Click here for additional data file

Genes (5): DNMT3A IDH2 NOTCH1 RHOA TET2
Column: bcj2016122x1.docx-8-Unnamed_0
Caption: Click here for additional data file

Paper: PMC5301031
